Source: Rummagene, which extracts columns of genes from supplementary tables. Genes are given as human symbols even where the study used another organism, and not in the table's order.

Genes (1669): SIMC1, HTR1E, ADCY8, DEFB4B, WDR81, ARHGAP10, MYO1B, CALN1, CFAP251, RFTN2, TCAF2, SEMA3G, GCNT7, KIAA1210, VPS53, GRIN2A, YIPF2, TTC34, SLC35F3, NOX3, ACYP2, PCBP3, MCPH1, RTF2, GPSM1, SIPA1L3, SART1, HRNR, CEP135, MAPKAP1, ZNF385B, MUC12, MUC3A, EHBP1, HS3ST4, HNF4G, RGS7, SLAIN2, VSTM4, MROH9, GTPBP6, TRHDE, GAGE13, IL3RA, SLC2A13, ADGRD1, CHN2, LEPR, IL1R2, BANP, CFAP61, PFKP, ADGRE5, PLD1, SYTL4, ZBTB2, AGMO, ANXA8L1, MADD, VWF, DENND5A, EML1, DYNLT5, DOCK3, OR2T33, KREMEN2, ARFGEF1, ABCG8, CDH13, CCDC122, ZNF573, TBC1D9B, CACNA1H, TDRP, DCDC2C, ARHGEF35, LSAMP, SYNDIG1L, CR2, EYS, ZNF737, SCNN1D, ITFG1, XXYLT1, PANX1, CERT1, CARD19, XPR1, SCIN, RGS6, OR10A3, STPG2, RFX3, PAX3, FOXN1, PAX7, CSH1, LETM1, SOX5, FAM3A, CST2, C13orf46, BMPR1B, CFAP77, DLGAP2, MGRN1, RAB3C, SFMBT2, AGBL1, TACC2, GAGE12D, HEATR1, DPF1, CCDC183, NCAPD3, SUCLG2, ASB2, SCARB1, EXOC6, SLC6A5, RAD51B, KCNT2, LRPAP1, TNRC18, ARHGAP19, ITPR2, UBTD1, LONP1, SV2B, MAML3, SYNE3, MIGA2, XKR6, GRID2, FRMPD4, EIF4EBP2, SGTA, TVP23C, TANK, B3GAT2, RALGPS1, DYM, STAB2, DPH6, ANKRD11, POTEB3, CELF4, SOD2, CEP72, ARL13A, IL22RA1, SPATC1L, ZNF124, SLCO6A1, PSAT1, SPATA31A3, FGF12, LPCAT1, EIF3H, NKD1, ADAM9, TMC2, ZBTB17, THOC1, ZNF446, FAF1, SDAD1, STK31, CTBP2, KLF18, PTPRR, HTR4, DUX4, VWA5B1, GALM, ANKHD1, KCNAB1, COL24A1, SUSD4, MCCC1, HIC2, OLFM1, FGF14, FBXO10, CAB39L, PIAS4, CEP89, ASTN2, ZNF215, OPTN, NRIP1, AKR1A1, DCHS2, GPM6B, MUC5B, ERICH1, HACL1, CEP112, FMN2, GSE1, BRSK2, KLHL1, RASA3, ABHD12, PALM2AKAP2, CCDC120, DCLK1, RGS12, RABGAP1L, NPIPB12, WIPF3, BRINP3, SCARA3, SFMBT1, GFRA2, ABCB4, C12orf56, LGR5, RB1, CTIF, NRXN1, CLCA4, PRKCB, RCBTB1, THRB, GLDC, PTPRT, RIF1, RSRC1, MAGEA9B, NAALAD2, RPS3, TMEFF2, FRMPD1, IMMP2L, TOX, ERMARD, WT1, NBPF26, ESPNL, VSTM5, GALNT17, PAK5, RWDD2B, GABRG1, MALRD1, KIAA1755, STK32B, CFAP20DC, HPSE2, PFKL, PLCL2, GAS6, EP400, ZNG1E, TPD52, NTRK3, CARD14, POTEJ, STOX2, CACNG7, ITGB5, GLRX5, DCLK3, BRINP1, UNC13C, PTCHD4, RP1L1, NBEA, PXDN, CTNND2, MYO18B, GABRG3, MEAK7, PRKCQ, ARL8A, CSMD3, RAB40B, OCLN, ZNF641, DISP1, PPP2R3A, TBC1D14, SLC10A7, SH3RF3, PARP4, WDR49, PLPPR1, GMDS, SWAP70, KCNAB2, TRAPPC9, NUP93, SCAPER, USP17L20, PCDH15, TINAG, NBPF12, MTHFD1L, XRN2, ARK2C, ADIG, CPT1A, TBC1D3K, HIVEP3, SNPH, PACRG, ARHGAP32, UNKL, PSKH1, NBPF19, ARHGAP21, RBFOX1, PLET1, KCNIP3, SLIT2, MEP1A, GJC1, MUC22, KIF5C, PIGK, MUC5AC, GPC1, HYDIN, IPPK, ADARB2, RGPD4, REDIC1, MROH5, SIAH3, RFWD3, SHISA9, GFPT2, MAP4, NUTM2B, JADE1, CT45A10, EVI5, CDH18, AGAP2, MXRA7, TMEM181, AGBL3, THSD7B, SNX8, GALNT18, PRMT3, CANX, SNTB1, PCYT1A, GRM8, CTNNA3, USH2A, GINS3, DOCK5, GALNS, INPP5A, APBA1, TG, KCNMB2, GLRA3, NKAIN2, COG7, FRMD4A, MCHR2, SGCD, PPP4R3A, PABPC1L2A, MAMDC2, HECTD4, DOCK1, HTR2C, MYBL2, RALYL, TENM2, LRFN5, ITGA9, HECW2, CAPN11, YAF2, EPHA5, UNC5C, APBA2, PNPLA7, DES, NDST4, TNXB, SCUBE1, FARP2, ADAMTS7, SCN9A, ARHGEF28, PANK4, GBF1, UPP2, TBC1D3B, ADAMTS3, NME7, SEMA3E, C1QTNF12, SH3RF1, ZNF385D, AKR1C1, ANO1, NUSAP1, ZSWIM5, FANK1, ANK2, MRTFA, TAFA1, FAM167A, IQSEC3, NELL1, ITGB3BP, FBXO34, DCBLD2, HHIPL1, PLA2G4C, SLC19A1, PTPN4, MRAP2, MYT1L, MOK, EBF4, BORCS5, SAP130, KDM6A, TMTC2, ANO4, CLDN18, RHOU, GRIN2B, ALK, TNR, LRRTM4, TBC1D5, ME3, LIMS4, PJA2, NUTM2A, DNAJC13, PARD3B, GPHRB, XIRP2, IQSEC1, UNC13A, CTLA4, SNX31, RIPK1, PITPNM3, UBE2U, CYRIA, CBLC, KATNAL2, TNFRSF10D, NR3C2, ASIP, STK39, ADAP1, CD14, SETDB2, RTEL1, DIS3L2, ASAH2, CLPTM1L, CHL1, C1orf94, TBC1D3H, HIP1, PHACTR1, ATP10A, CCDC171, DPT, ARMC9, ARL17A, WDR27, CADPS, ITGB1BP1, CHSY1, BANK1, RNASE10, CAMKMT, RIMBP2, ATP8B4, BRF1, MAP2, MATN2, FFAR4, AMOTL1, ZSCAN5A, COMMD10, PLXNA2, SHANK2, GNAQ, PHEX, RYR1, MTNR1B, PACS2, FBRSL1, OXCT2, DMD, GRID1, AKAP6, EHD1, FAM171A1, PAX5, PDE11A, CARD11, JAKMIP1, RYR2, INTS9, ADGRL3, SNED1, SEMA3D, OPRL1, KCNH8, CNTN4, CD38, RAB11FIP5, KRT6C, DUSP22, CSMD2, PKD2, MARS1, USP17L27, GPC5, CCDC126, NAALADL2, R3HDML, USP17L5, CDC42BPA, NPIPB13, ATRNL1, LRATD1, MLYCD, DLC1, PAK3, ARNT2, MSRA, RCAN2, ADPRHL1, MAST4, SPAG16, AOPEP, VEGFC, PDE1A, NLRP11, MOBP, OSMR, EIF6, GFRA1, SLC9A9, ECHDC2, SGSH, ZNF407, KIAA1217, EIF4G3, MCTP1, ESR1, SLC25A48, HTR1F, TACR1, PLBD1, SCN8A, ABCB5, TAFA5, ELSPBP1, NDUFS4, DLG2, FAM13A, BEAN1, DCDC1, SLC35D4, GDF2, ENTREP2, TRMT2B, TBC1D3I, GAGE12H, DNER, PDE5A, PTPRN2, TEX36, ARVCF, CREBBP, MGAT4C, LAMA2, RAB6B, SAMD4A, CHLSN, PIBF1, PARN, EHD4, TRPC7, CTAGE6, CADPS2, SPAAR, PRIM2, TNFRSF14, SZT2, ABLIM2, LPAR6, MUC1, ABCC1, TRPM2, CTSS, ERC1, CYP21A2, GYPB, TMEM232, RBPMS, GALNTL6, RAPGEF5, OXR1, HDAC9, ANKRD29, FZR1, INO80, CSF2RA, SLC35F1, CELF2, SIPA1L1, C2CD4C, CFAP52, HEG1, RBM6, FBXO15, MYO1F, KANK1, TRIM58, ESRRG, CLYBL, GPR37L1, TECTA, ART1, VAV2, ARHGEF37, KIF1A, ARHGEF10L, ANTXR1, FAM227A, PLEKHA7, SKIL, LRIG3, GAGE12E, POTEF, NEBL, SRPRB, CDC45, ARHGAP39, CLIC6, SPON1, GRXCR1, PTK2, NRXN3, MCUB, ARHGAP20, MPRIP, MC2R, PHF2, VWC2, AGBL4, PRDM11, SLC7A14, GAGE2A, COL22A1, ACOXL, UBE3D, ABR, STUM, ARHGAP23, COL4A2, ABAT, CASR, EPHB1, ADD2, ASMT, MTNR1A, BABAM2, RNGTT, SPATA16, ZFYVE21, FYTTD1, OR2T1, KIF25, TSPY1, FBXO38, NAV3, DGKB, LDLRAD1, FSHR, AGK, GAS7, NOMO3, CELSR1, UBASH3A, MAP2K3, RGPD3, CUL4A, FMO5, TSHZ2, CUX2, DNAAF4, CARM1, LTO1, CHCHD3, TMEM132C, JAG2, MAPK10, ALLC, ADAMTS17, TMEM178B, SPATA6, AGPAT3, ZKSCAN3, ASIC2, GABRA5, DPP6, TRPV5, PIN4, USP17L25, CDK5RAP2, CHRM2, IFT122, GRM5, PTCH1, SORBS2, AFAP1, SEPTIN9, PLXNA4, PHTF2, KDM4B, DAAM2, SEMA3A, ARHGAP44, SHC3, SHISA6, PRKCA, ADAM23, SMARCAD1, CACNA2D1, CROCC2, PPARGC1A, IL1RAPL2, LYRM4, MAN1A2, LRRC4C, FSTL5, CYP2C18, SERAC1, SCARB2, SENP7, GRAMD4, PLCE1, SIRAL1, SLC1A7, SLCO1A2, MYO3B, ZNF862, FBXL17, ZIC5, MS4A5, ADAMTSL1, MAGI2, CRLF2, BRD3, PCP4, USP17L28, TNFRSF8, SPG7, RARB, B4GALNT3, ATG10, SMOC1, GRIK4, RNF224, GAK, MAD1L1, SPIN1, WWC2, GOLGA8F, HELZ2, ZDHHC20, TTLL5, DEFB124, KLHL21, GOLGA8G, PLCXD3, GAGE12F, DPP10, NDRG3, PKNOX2, CEP170B, MICAL3, BMX, SLC22A17, FARS2, THSD4, LPAR1, PLCB1, HDAC4, MUC4, GPR173, PPP1R13B, SH3TC2, PPP2R3B, MYO1E, ASAP2, IMPA2, PAM, ANKRD28, PALLD, PIGN, ENOX2, YBEY, JAKMIP3, HUWE1, ELMOD1, EMCN, TTC28, OSBP2, BLTP1, LHPP, CCBE1, ATP6V1C2, CNTN3, BID, COL6A2, CHRDL1, NGEF, USP17L13, IL17RA, FHOD3, STARD3, UBAC2, CFAP74, PHLPP1, FMN1, ARHGAP40, CA10, SH3D19, ANXA2, TBC1D4, SCN1A, TMEM87B, DAB1, DNAH12, RSU1, THBS2, WASF3, ARHGEF4, SV2C, KCNMA1, APP, RAD54L2, NPAS3, TUBG2, ITPR1, RUBCN, HOXB13, B3GALT1, CCDC178, ZHX2, TPO, KCNQ2, MEGF6, PEX1, RBL1, GNG7, THADA, HAUS7, LIMCH1, GNAL, SLC4A4, EPB41L3, HSD17B14, ACOT7, GALR1, PHF11, CTDP1, SLC36A2, CXCL13, KLHL29, EIPR1, RBM19, RHCE, AKT3, CCDC192, KLHDC4, GYPE, MTSS2, HSPBAP1, CNTNAP5, TOM1, LZTS1, TBCK, PRSS23, SRGAP2, TIAM1, USP17L29, PEG10, ACSF3, SMAD9, SCHIP1, CASTOR2, AHRR, GTF2IRD2B, GRM4, NOMO2, METTL16, GPR35, PLXNA1, NFATC1, ECPAS, ZFPM1, SH2B1, HOXB3, MAST2, CBFA2T3, GCNT2, KIRREL3, UIMC1, MYO5B, RFTN1, SYN3, NEK1, ACTR3C, AHNAK, PCCA, RFX7, ARHGAP35, TAF4, SYT10, DRD4, CLDN16, SYN2, BTNL9, WDR33, BICC1, FRAS1, DUSP18, AKAP1, NBAS, NBPF14, FGFBP1, CCSER2, DAB2IP, KIF18B, RNFT2, EXOC6B, SORCS3, UHRF1, RTRAF, TRPC3, CDH4, SKA3, AMER1, CTNNA2, GPC6, MCC, FXYD1, BBS7, TCF3, PPP2R5A, CLCN5, RASL12, PRKG1, COL6A3, VAMP4, DOCK4, CLIC4, CCDC7, ARSI, TJP1, RPH3AL, CNTNAP3B, ATP2B2, TAF3, LIMS3, ACVR1, DEPTOR, RAB2A, PABIR3, CFAP299, LRRFIP1, USP17L22, SCGB2B2, TRIM71, SNTG2, GAGE12B, DST, FTCD, ESPN, ITGA3, TMOD2, ABI3BP, SCML4, KREMEN1, SH3PXD2A, ADAMTS2, SLC25A21, SACK1C, INSRR, FHIT, TDRD3, ZDHHC19, LHFPL3, CMIP, DISP3, PTPRB, EHMT1, LY86, ZBTB7C, FAT2, MINDY3, TRIO, SLCO5A1, KCNS3, SHANK3, NPIPB5, PLA2G4E, USP17L15, RAI14, POLRMT, DOK7, TBC1D9, SCFD2, MARK2, AMBRA1, ZFTA, TBC1D3D, NWD2, AGT, RPTOR, FAT1, CDH23, MUC16, RASAL2, PLEKHH3, CAPZB, MAGI1, CUX1, CNTNAP3, SKI, SDK1, CAPN8, ROBO1, SHROOM3, LOC102724652, FAM20C, OR51B5, CLSTN2, DOCK2, CAPN5, CCDC6, MARCHF1, TRAM2, SUPT3H, SLC12A7, INPP4B, KIAA1958, TSPAN8, ACAN, MRPS9, NOS3, PREX1, THEM4, RMND1, MYRIP, TMEM242, ARHGEF5, ATP11A, ENPP1, HDAC8, ANKFN1, PHF8, TNKS, DGCR2, PLEKHG3, SYK, CHST15, KBTBD11, C5orf58, CCDC71, RBPJ, KLHL27, ACOT11, CDH11, IL23R, MBD5, MGST3, SRGAP1, GPC3, ADGRV1, OTOGL, PRIMA1, SYT14, ANO2, PLD5, ANKS1B, TNS3, CASP8, RPS6KA2, SVOPL, BMPR2, AGPAT4, KHDRBS2, CCNY, C2CD2, EGFR, ITGAV, APLP2, PRAMEF26, PTPRO, F13A1, SSUH2, NFIB, ZNF605, SERPINC1, PLA2R1, TRIM72, GRIA3, ALX4, CATSPERE, NOX5, NPIPA7, TBC1D22A, KDM3A, EXD3, SLC34A3, CCDC3, SESN1, CLUL1, DEAF1, FAM53A, MB21D2, WWTR1, GOLGA6D, CRTAC1, SS18, RAP1GAP, HCN1, PIP5K1C, PCSK5, PAX2, SLC28A3, NINL, ANO3, MYO9A, PRLH, TBC1D16, DEF6, KLHL13, PDZD2, SETD7, KIAA0232, USP17L17, ASIC5, TCERG1L, SIPA1L2, CCDC197, GAGE12G, AGGF1, EFCAB6, ITIH5, PLSCR2, PLCL1, S1PR4, KIF26B, FCMR, SPACA7, FIGN, HSD17B6, BAHCC1, GRM7, PTPRZ1, KCNIP4, PRAMEF4, VIPR2, TLCD5, ATE1, SEC63, PXDNL, SLC37A3, TNRC6A, DRC11, ITPK1, AHI1, L3MBTL4, JCAD, MLLT3, ZNF665, IQCE, RAB11FIP3, ADAM12, CSGALNACT1, DSCAM, COL5A1, HSF2BP, DAGLA, GLI2, DYNC2I1, TP73, COL23A1, RNF135, KIAA1549, TMPRSS4, NUDT14, BCL2, NTM, HK3, CACNA1B, GULP1, CYFIP1, TSPY10, FSTL4, CFAP46, PRKCE, TBC1D3C, ALDH3B2, FCRL6, OXTR, IGSF11, ZW10, DRC8, MKRN2, DLEC1, RNF212, TRPM3, CRTC1, BMP8B, PAH, PRDM16, PKHD1, HMCN2, UBR3, ABCA4, PKD1L1, IQCM, ZBTB45, DNAJC25, PSD3, RIOX2, RAD18, DYSF, MACF1, NPIPB3, WDR11, ROBO2, SYNPO2, PAQR4, TBC1D3, HHLA2, HSPG2, PTPRJ, ZSWIM2, SPDEF, NID2, UNC79, DDX60L, BCAR3, CDON, GOLGA3, MCF2L, RORC, HSPA12A, LARGE1, FRG2C, SLC61A1, RAB40C, SEMA5A, USP17L18, TNFRSF25, GAGE10, UNC13B, TMC6, HIGD1A, ELF5, SIL1, ANKRD30BL, MOCOS, FAM240C, CTNNA1, PUDP, FBXL7, PLEKHM2, LRTM1, EVC2, CNTNAP2, BNIP3L, TMEM132D, SNTG1, OSBPL6, ZNF536, C10orf90, CYP7B1, SYT16, MUC6, PTPN9, AKAP7, RASGRF1, LY6L, ZNF225, PPP2R2C, ZNF717, PAX8, DLG4, PAPPA, FAM120B, PTPRG, CACNA1C, KIF16B, PSD2, SOX6, RBP2, CORO2B, SLC2A9, LPA, PIP4K2A, SPOCK1, WSCD2, PLCB4, GATA3, TWIST2, IL1RAPL1, MUC2, SHISAL1, PCGF3, OSBPL5, ACAD10, PINX1, LDLRAD4, PRAMEF25, SLC6A18, MSI2, FER1L6, FRG2, ZAN, MGMT, NXPH1, NBPF11, GOLGA8N, UNC5D, SYT2, TBC1D3F, NTRK2, JAK2, EEIG1, NEDD4L, CAMK1D, AP3S2, TRIM67, NBPF9, USP17L26, SLC6A11, GABRB3, TRABD2B, RTL1, RBFOX3, ADCK5, ZNF19, ADAMTS9, ERC2, FBXO11, AFF2, TENM4, DCC, TBC1D8, ST7, ARL17B, TMEM192, CAMSAP1, SAMD12, TRDN, EFR3B, ABHD6, ARAP3, SERINC2, LOXL4, CD2AP, YTHDC1, MBNL2, CCDC170, UGT2B15, TSPAN9, STEAP1B, NALF1, GRTP1, NTRK1, QRFP, EXT1, STXBP5L, OSBPL10, STX2, CNMD, TMEM163, CYP4F2, PACSIN2, STK32C, TBC1D3L, HK1, KCNN2, NCAPG2, HEATR6, ACTN2, POMGNT2, TSPY3, KBTBD13, EXOC2, ROBO3, GLIS1, C1QTNF3, MCCC2, CERCAM, SEMA6D, ZNF618, FBXW10, SGSM2, ANKRD36C, FAM181A, B3GALT5, PHRF1, NCKAP5, POU6F1, DSCAML1, IL6ST, NRCAM, LAMP5, IFT140, MAML2, EFL1, FGF13, GALNT13, TRIM44, ADCK1, RPS6KC1, GRHL2, AUH, CCSER1, TNNT2, CDH10, EDAR, CABCOCO1, NRP2, INTU, MIS18A, CCDC63, GALNT2, SYT17, TEX29, CHD1L, USP17L11, FSAF1, ATF7IP2, OSBPL1A, HS3ST2, MYOM2, KCNU1, EPPK1, MACROD2, LRP8, ATIC, POTEG, TPTE2, SIRAL2, KCTD8, PSEN1, USP17L30, RERE, CNBD1, ZNG1F, UST, ADAMTS14, PGCKA1, KCNJ6, CRACR2A, BBS9, SAMD14, VTI1A, DHDH, UCN3, OR1L8, MAN1B1, KSR2, RGS3, CDH8, CACNA2D3, CT45A3, LCOR, CHFR, PSPC1, SPTB, NCKAP1L, ZSCAN31, SLC13A3, NSF, MIGA1, KAZN, TSNARE1, LGMN, SMOC2, PDE10A, C17orf67, PDE4D, MAGEA9, HDX, THOC3, SNX29, SMYD3, PRKN, AIPL1, QTGAL, DACH1, TPCN2, ELL, SRRM4, VN1R2, FSTL3, FAM20B, ARHGAP24, PID1, F7, ULK4, ALG12, CSRNP3, MTA3, DNAAF5, GLRA1, MDGA2, CCDC150, FOXP1, ZNF804A, ZNF185, PRTG, PEBP4, GABRA2, ANO10, IL11, CAMTA1, COL18A1, ZNF697, TBC1D3E, FLT4, NCOR2, WWOX, ZFR, RTN1, PTPRM, GNLY, NOL4L, ABCC2, COL25A1, GREM2, MIER2, MYO15B, BIRC5, PIK3R1, ASB18, GLP1R, ZFAND2A, SFSWAP, GABRB1, DNAH10, NCS1, LRBA, NELFB, SLC35E4, ELF1, POLH, FAM90A7, ABCG1, SLC22A9, GRIK3, CRYL1, PPP2R2D, ZNF423, CRHR2, MOB3B, ZMIZ1, DENND1A, GALNT9, FILIP1, TBC1D30, EGR1, NRG1, PDZRN3, ZSWIM7, EIF3C, CCDC200, GPHN, LIFR, IL15RA, C1orf159, OPCML, KCNB2, TRIM16, ANKRD36, USP17L24, CRPPA, ZC3H18, ADAM32, CCDC127, ZNF729, GJB2, MITF, GALNT8, SRBD1, AACS, FAM178B, BMPER, TERT, POR, CDH2, PLEKHG1, CPLX2, CACNA1E, TMLHE, GPM6A, OR5B12, TRIP13, DNM1L, WDR7, SLC2A11, DNAH9, MRC1, GRAMD2B, PLPP2, LRP2, TBC1D3G, FAM135B, ADGRB3, CSNK1D, THAP4, OR9G1, RAP1GAP2, STARD13, FAM186B, CSMD1, GAGE12C, SLC35F4, SGCA, CCDC85C, PRKAR1B, LRFN2, HTT, CTTNBP2, ZNF236, PREX2, DIP2C, PTAFR, CSTPP1, ARHGEF10, ARHGEF18, TEAD1, ALDH16A1, GAGE12J, TRIM4, HFM1, NPIPB4, MTCH1, TUBGCP5, DNAJC15, CYP2B6, SLC14A2, PTPRD, XPO6, PTP4A3, AP2A2, ATP9B, SLIT1
Column: pwac045_suppl_supplementary_tables.xlsx-Table_S4-Table_S4_YAP_target_genes_in_neutrophils
Caption: 1,189 genes per cell profiled, and 17,458 genes detected in total (Fig. S1A–C and **Table S1**)  Click here for additional data file

Genes (947): DNAH12, PID1, GAGE12E, TMTC2, CERCAM, XIRP2, MYT1L, KHDRBS2, NRXN1, EYS, LPAR6, MEGF6, SEC63, RWDD2B, IMPA2, MRTFA, ZSCAN5A, ULK4, ZNF717, RNGTT, ABR, PTPRD, MOK, DMD, RAB40B, HCN1, APBA2, RNF212, CREBBP, DCHS2, KIF18B, CYP7B1, ZSWIM5, FAM120B, CDH18, PRKN, AFAP1, ARHGAP20, IFT140, ATG10, RAB2A, PIAS4, SMYD3, POLH, ITPR2, TRPM3, RASA3, SPATA31A3, ACTR3C, UCN3, GTPBP6, CAPN5, TMEM132D, LIFR, MROH5, TBC1D9B, MTA3, IL17RA, MAMDC2, TEX29, SENP7, XPR1, NBPF26, GALNT17, LAMA2, MTCH1, ANKRD36, EGFR, SLC13A3, TAFA1, ANK2, HACL1, HFM1, BRSK2, UBAC2, PANK4, OSBP2, SRBD1, DIP2C, GAGE12J, THSD7B, PDE11A, MROH9, CTBP2, ADGRD1, BTNL9, APLP2, UNC5C, C1orf159, MTNR1A, SDAD1, KSR2, PLA2R1, SLC2A13, SCN9A, CBLC, HTR4, CD38, C2CD2, WWOX, TWIST2, DRC8, KDM4B, INPP5A, PARP4, CPT1A, HTR1E, PAX2, FER1L6, PLXNA4, CYRIA, TNS3, GAGE12F, PARN, CCDC126, GRM4, KBTBD11, SRGAP2, SHANK3, MGRN1, HUWE1, ACYP2, EDAR, TMEM242, ERC2, VPS53, DACH1, SLC2A11, TAF3, VTI1A, PPP2R5A, PEX1, GPC5, ARHGAP23, ZSCAN31, CADPS, SLC9A9, CHSY1, SLC10A7, CATSPERE, ADIG, SCAPER, MYRIP, CLDN16, NCKAP5, TTC34, DLGAP2, HECTD4, ARNT2, CARD19, TPCN2, SYN3, TMEM132C, USP17L20, GALM, MICAL3, PLXNA1, RGS7, USP17L18, MAN1A2, SYT2, ERC1, NINL, YAF2, BBS7, MGMT, ATRNL1, MUC1, ARK2C, USP17L17, TBC1D3H, KDM3A, SOX6, SLC35F1, KREMEN2, SLC25A48, RBM19, ARHGEF10L, TCAF2, WDR27, NFIB, EXT1, RNF135, LRRC4C, PTPRB, DOCK3, AP2A2, GRID1, RFX3, LETM1, AGGF1, PDE10A, PTPRN2, BLTP1, STK32B, GAGE2A, MAD1L1, KIF5C, PREX2, ANKRD29, HELZ2, KLHL27, ARHGAP24, CTNNA3, CEP135, CCBE1, RPTOR, PLA2G4C, RHOU, NEK1, MUC6, SLC1A7, FSTL4, CANX, PTPN4, BNIP3L, DNAAF4, ZBTB7C, GTF2IRD2B, TCERG1L, HSF2BP, MADD, LIMCH1, PPP2R2C, CDH11, ITGB5, SLC35F4, DYM, ABCC2, DISP3, MUC2, NBPF12, SORBS2, RFX7, CHLSN, WDR7, DLG4, MIER2, KIF26B, GFPT2, TRPV5, LRPAP1, BABAM2, LEPR, EHD4, DUSP22, IQCM, SPIN1, MCCC1, FARS2, EIF6, PDE4D, TRPC3, SV2C, ZDHHC20, APBA1, ELL, CCDC178, ZSWIM7, SKI, GAGE13, SFSWAP, ADPRHL1, MAP2K3, ANO2, TENM2, NRP2, CTNNA2, SOD2, KLHL29, IMMP2L, GALNT8, MACF1, GRIN2A, ARHGEF4, KIAA1217, FMN1, PXDNL, SPATC1L, PIP5K1C, REDIC1, BRINP1, CNBD1, USP17L11, RPS6KC1, CLPTM1L, FAM186B, CCDC127, PHRF1, TECTA, SVOPL, WDR33, CTSS, ZNF862, CAPZB, CRHR2, TERT, TBC1D3K, TRPM2, CROCC2, DLEC1, TMC6, ARHGEF10, LHFPL3, PLCB1, OPCML, CSMD3, RTF2, MARCHF1, NPIPB3, ITGA9, RNASE10, CDH10, RAB11FIP5, CCDC7, KIAA1549, ARL17B, GRM5, CDK5RAP2, ABCG1, SZT2, TOM1, GAGE10, PSPC1, ZNF423, SIPA1L3, SS18, USP17L28, CAMTA1, STK31, PRKG1, GRHL2, TRIM4, FAM240C, DAB1, NDST4, RAB11FIP3, MCF2L, UBTD1, NTRK1, IL23R, MUC3A, INTS9, LARGE1, USP17L24, PINX1, COL24A1, HYDIN, DOCK4, TMEM163, ARL13A, PPP2R3B, SYK, CLIC6, SPON1, EML1, TJP1, ARL17A, ZNF124, KIAA0232, FZR1, NME7, EXOC2, WDR49, COL23A1, CCDC3, CCDC200, TBC1D16, TLCD5, PTPRT, GAS7, SHISAL1, RPH3AL, BRD3, NRXN3, PSKH1, LOC102724652, USP17L15, CEP89, RAD18, PLCL2, RALYL, PTPRG, MYO9A, DCLK1, KCNAB1, FARP2, ITPR1, CSMD1, MACROD2, NCAPG2, WIPF3, ARHGEF18, LRP2, TMEM87B, NXPH1, DAB2IP, CDON, FOXN1, TTC28, FAM90A7, ARHGAP21, SLC12A7, ADARB2, IL1RAPL1, ZKSCAN3, GRM7, NRCAM, FBXO34, GLIS1, TRIO, RIMBP2, ACOT11, ZNF573, PSEN1, DRD4, COL5A1, CFAP52, SPTB, MIGA1, FAM178B, PANX1, USP17L29, CRPPA, PHACTR1, RBFOX1, RAP1GAP, ARHGAP39, B3GALT1, FAM20C, COL6A2, FYTTD1, AFF2, TUBGCP5, MUC5B, HIC2, NBAS, ANKHD1, KCNMB2, CTNNA1, FBXO11, HSPG2, KCNIP3, L3MBTL4, TPD52, CCDC63, LPCAT1, ASAP2, USP17L25, AP3S2, FRMD4A, EIF4G3, UHRF1, LRP8, VWC2, USP17L22, ZNF665, USP17L5, GPHN, SLC19A1, AGBL4, ST7, LONP1, MAP4, CLIC4, ELF5, SIRAL2, MAML3, PRDM16, LPA, NPIPB12, PJA2, DRC11, CFAP46, PAPPA, TDRP, KCNQ2, TBC1D3E, POTEB3, MAGI2, BRF1, PLPP2, TRIM58, FSTL5, PARD3B, TSNARE1, CFAP74, GNG7, OR51B5, NUSAP1, RPS6KA2, FGF12, RBPJ, SHANK2, LY6L, AGMO, NCOR2, LYRM4, SUCLG2, TAF4, TMEM178B, CLUL1, C13orf46, DOCK5, SPOCK1, ZNF236, PACRG, F13A1, EPHB1, KREMEN1, HPSE2, MITF, HIGD1A, EHD1, ASIC2, DYNC2I1, ACOXL, PAQR4, PRKCA, SCML4, DENND5A, PCCA, RMND1, RERE, MAST4, PAH, CAB39L, GAGE12D, MYO5B, GREM2, CAMKMT, NOS3, CDC42BPA, PEBP4, LHPP, DSCAM, PTP4A3, CELSR1, CPLX2, PXDN, DLC1, FBXW10, RASL12, CCSER2, TBC1D14, PKD1L1, CLSTN2, NALF1, CUL4A, ZNF618, ALDH16A1, EIF3H, KCNN2, CACNG7, SHROOM3, CDH23, VWF, BIRC5, TRAPPC9, DEFB124, KCNMA1, USP17L13, PRKCB, RYR2, NPIPB5, EHMT1, ITGAV, GALNT18, CRLF2, HIP1, RUBCN, BORCS5, TBCK, CDH8, TBC1D3, TACC2, PLCB4, ALK, DCDC2C, DNAJC25, GRID2, COL22A1, SPATA6, USP17L27, FRAS1, WWTR1, TRIM16, ZNG1E, KANK1, SHISA9, ESPNL, COL4A2, MAST2, HNF4G, PAK3, CFAP77, HTT, TSHZ2, GABRA5, BMP8B, GPR35, C2CD4C, CACNA1B, ACTN2, GNAL, DPP10, BMPER, TNFRSF10D, DLG2, PCGF3, PNPLA7, USP17L30, EIPR1, RSRC1, CYP4F2, TBC1D3C, PSD3, GRIK4, ADGRB3, KIF25, GNAQ, SLAIN2, SEPTIN9, SYN2, PLEKHG3, SGTA, ITFG1, PCBP3, SCFD2, STAB2, SH3PXD2A, SPG7, TCF3, SAP130, CFAP61, SMOC2, TPO, GRTP1, KIF16B, TP73, DNAJC13, SEMA3E, PTPN9, OSBPL1A, GFRA2, RAB40C, FBXL7, UIMC1, TBC1D3D, RAD51B, KIAA1755, TAFA5, TBC1D3G, TIAM1, ACAN, MAP2, ROBO2, AOPEP, ATP9B, SIPA1L1, DOCK1, CACNA1E, XXYLT1, EXOC6, CD14, CSNK1D, B4GALNT3, SRPRB, GAGE12G, UBR3, BMPR1B, ADCK5, ZFPM1, SH3RF3, CACNA1C, DYSF, VIPR2, MUC4, ANKRD36C, TBC1D3L, ASB18, ADAMTS3, CAPN8, PLD5, GAGE12H, GABRB3, NAALADL2, TEX36, HMCN2, FRMPD4, CSRNP3, UNKL, DEAF1, ALDH3B2, CNTN4, SIPA1L2, SAMD12, QTGAL, SSUH2, CAPN11, MYO3B, MYOM2, TMEFF2, PRDM11, RB1, SYT16, SLC4A4, PTPRR, RGS6, ANXA2, TNKS, TG, STPG2, ZDHHC19, SNX29, PTPRM, THBS2, JAKMIP3, KCNJ6, ZNF407, KCNAB2, RBFOX3, CA10, PLEKHH3, IQSEC1, ASIP, SWAP70, SUPT3H, TMEM232, C10orf90, CSTPP1, SNTG2, GALNT9, POTEG, ANO1, NOX5, FAM135B, PRKAR1B, CNTNAP5, NBPF11, NUP93, CARM1, C1QTNF12, EPHA5, VWA5B1, ZAN, THAP4, CASP8, DNER, F7, SERAC1, ACOT7, DPP6, CTNND2, AGPAT4, POR, RBM6, HRNR, GAGE12C, MARK2, PHF8, LRBA, ECPAS, ZMIZ1, GAGE12B, KDM6A, DCC, DSCAML1, XKR6, TRIP13, RFTN2, BANP, ADAMTS17, TBC1D3I, RHCE, NTM, UPP2, GALNTL6, ASTN2, METTL16, EIF3C, KATNAL2, THRB, MB21D2, GMDS, CELF4, CDH4, PTK2, CCDC85C, KBTBD13, CACNA2D3, SGCD, RGPD3, MOBP, CCDC171, PRSS23, SPATA16, ATP2B2, SLCO6A1, UNC79, ITGB1BP1, GABRG1, MGAT4C, C17orf67, ROBO1, TRIM72, UNC13C, MAN1B1, ESR1, FILIP1, CAMK1D, CSF2RA, CCSER1, CADPS2, CAMSAP1, STOX2, IQSEC3, IL1R2, STK32C, ZFAND2A, KIAA1958, ADAMTS2, JAG2, PIK3R1, ARHGAP19, MCPH1, XPO6, GOLGA3, SKA3, GAK, ADAP1, SFMBT2, TBC1D22A, ATP11A, AKT3, KLHDC4, CNTNAP2, CCDC170, RSU1, SDK1, MBD5, DCBLD2, PCSK5, TBC1D5, ADAM9, ADAM12, ZNF385D, CDH13, TTLL5, KCNH8, CELF2, ATP10A, USP17L26, ALG12, SKIL, ZNF536, CEP72, ADGRV1, ANKRD11, LRFN2, DOCK2, CBFA2T3, ZNG1F, RIPK1, NWD2, NKD1, KAZN, LRRFIP1, CASTOR2, TENM4, PALM2AKAP2, CHRM2, AGBL1, TNR, THOC1, FTCD, SLC6A11, TNFRSF14, PLET1, CCNY, CSGALNACT1, RASAL2, HDAC9, SPAAR, TRMT2B, GLRX5, EXD3, VAV2, SLC2A9, SEMA5A, CUX1, MYO18B, ZNF641, GLI2, SLIT1, CSMD2, AHI1, SGSM2, LDLRAD4, PRIMA1, CHFR, ABCB5, HTR2C, RABGAP1L, ANKS1B, RASGRF1, SLC35F3, SIL1, SORCS3, CDC45, HIVEP3, MOB3B, DNAH10, TEAD1, FANK1, ADAMTS14, C1QTNF3, NTRK2, GALNT2, ARHGEF37, MCC, WDR81, ERICH1, MS4A5, SCN8A, FHIT, CHCHD3, ZBTB2, PCDH15, SPAG16, ENTREP2, SCARB1, LGR5, PHLPP1, KCNIP4, PPP2R2D, CHL1, HDAC4, NTRK3, RBL1, NR3C2, FBXL17, CMIP, NPAS3, ANKRD30BL, PACSIN2, MUC12
Column: pwac045_suppl_supplementary_tables.xlsx-Table_S4-Unnamed_2
Caption: 1,189 genes per cell profiled, and 17,458 genes detected in total (Fig. S1A–C and **Table S1**)  Click here for additional data file

Genes (33): FRAS1, BANP, ACOT7, EHD4, RASAL2, TEAD1, UHRF1, LRP8, TPD52, EXT1, MCPH1, RAD18, CDH4, PXDN, DOCK5, EHD1, BIRC5, NR3C2, GNAQ, PLCB4, LIFR, AKT3, NRCAM, OSBP2, DLC1, SGCD, TMEFF2, HIC2, ITGB5, NUSAP1, COL4A2, PRSS23, TRIP13
Column: pwac045_suppl_supplementary_tables.xlsx-Table_S4-Unnamed_3
Caption: 1,189 genes per cell profiled, and 17,458 genes detected in total (Fig. S1A–C and **Table S1**)  Click here for additional data file

Genes (344): TTLL5, GALNT8, KLHL27, HECTD4, FARS2, KCNIP4, MTA3, PLPP2, CCDC7, KBTBD13, MAN1A2, RHCE, FAM20C, HDAC9, EML1, ITPR2, GLRX5, CCDC63, CASP8, GAGE12D, TTC34, LPA, FZR1, GREM2, BMP8B, MB21D2, FSTL4, IMPA2, FBXW10, FARP2, UBTD1, EHD1, MAMDC2, TTC28, EIF3H, GAGE12J, NRXN1, ITFG1, MAD1L1, EIF3C, BMPER, LPCAT1, CHRM2, GMDS, MCCC1, SKA3, LRRC4C, NRXN3, GALM, CARM1, GALNT18, YAF2, AGMO, GABRA5, ZAN, GFPT2, GAGE13, GRID2, GAGE12F, SH3RF3, IQSEC3, FSTL5, ITGA9, TUBGCP5, KCNH8, CDH18, GLIS1, FGF12, GRID1, LRBA, MROH5, EGR1, PCCA, CASTOR2, CLSTN2, MTCH1, RFTN2, AGPAT4, MOBP, CDC45, GPC5, FTCD, GAGE12G, ELF5, MAGI2, CCDC3, GLI2, HELZ2, LPAR6, CEP135, GRM4, IQSEC1, BRSK2, TMC6, GPR35, EDAR, TBC1D9B, KATNAL2, GRM5, EPHB1, IL1R2, GRIN2A, PARD3B, CARD19, SIPA1L3, ITGB5, PAPPA, FAM90A7, UBAC2, AGBL1, KCNAB2, XXYLT1, FBXL7, GTF2IRD2B, CLIC4, AFAP1, NRP2, PLXNA4, IFT140, NR3C2, PLXNA1, GNAL, JAKMIP3, BTNL9, TRPM3, RBPJ, PARN, CAPN5, SKI, MGAT4C, DRC8, RAB11FIP5, ALK, CERCAM, C2CD2, ICAM1, LRPAP1, CANX, METTL16, KCNAB1, LIFR, TSHZ2, MITF, LRP2, HYDIN, LYRM4, CD14, UHRF1, BORCS5, BRF1, CHSY1, IQCM, PNPLA7, MARK2, PHRF1, GALNT9, FRMD4A, GRIK4, JAG2, SLAIN2, MACROD2, RGS7, CFAP46, DOCK2, BRD3, TRPV5, FHIT, ESPNL, FER1L6, BNIP3L, ZNF641, GRHL2, ITGB1BP1, KCNIP3, MAN1B1, FOXN1, GAGE12H, DRC11, MACF1, CCSER2, HDAC4, CEP72, RBM19, ITPR1, BRINP1, CELF2, EGFR, CDK5RAP2, ERC1, C2CD4C, UBR3, AGBL4, LIMCH1, MOB3B, PARP4, TOM1, CELSR1, GALNT17, CLIC6, FBXL17, GALNTL6, GAGE12B, EHD4, RBL1, CCNY, CFAP61, GABRB3, AHI1, CFAP52, LRRFIP1, HCN1, HACL1, GAS7, AKT3, CDON, PLEKHH3, MOK, MS4A5, SIPA1L2, CDH23, MGMT, ALDH3B2, MAST2, RAB40C, CDH4, POLH, CHL1, PCDH15, MAST4, PAQR4, ELL, FILIP1, CAPN11, FYTTD1, SKIL, ALDH16A1, PCBP3, FAM240C, AGGF1, BIRC5, KANK1, CEP89, IL17RA, MCPH1, MARCHF1, NOS3, GFRA2, RFX7, ECPAS, CLPTM1L, MBD5, FANK1, AFF2, TWIST2, GTPBP6, PAX2, GPHN, LEPR, EIF6, GAGE12E, MADD, CCDC170, CAPZB, CELF4, FRAS1, BMPR1B, RFX3, MCF2L, EIPR1, RERE, LDLRAD4, CCSER1, RBM6, C1QTNF3, GABRG1, MROH9, EIF4G3, CHFR, IL1RAPL1, ERICH1, LY6L, LONP1, TAFA5, TNFRSF14, NTM, MCC, ALG12, GRTP1, POTEB3, INTS9, GAK, HUWE1, INPP5A, ANO1, EHMT1, SIPA1L1, RGPD3, CAPN8, MAP2, MEGF6, MAP2K3, ERC2, DYSF, LRFN2, CDH8, CCDC85C, FMN1, MRTFA, GAGE12C, GNG7, MTNR1A, LHPP, GALNT2, MAML3, FBXO11, LRP8, PSKH1, SIL1, CDH11, KAZN, NTRK1, GAGE2A, GNAQ, FBXO34, CDH13, GAGE10, NRCAM, GRM7, MAP4, CLDN16, NCOR2, IMMP2L, CD38, ITGAV, SENP7, IL23R, TSNARE1, RGS6, FRMPD4, KBTBD11, POR, POTEG, GOLGA3, EPHA5
Column: pwac045_suppl_supplementary_tables.xlsx-Table_S5-Table_S5_Enrichment_genes_for_YAP_signature
Caption: 1,189 genes per cell profiled, and 17,458 genes detected in total (Fig. S1A–C and **Table S1**)  Click here for additional data file

Genes (19): FSTL4, ERC2, CDH4, EGR1, AKT3, SLC12A7, ACOT7, LPAR6, CDC45, ZNF407, EHD1, ICAM1, CD14, TNS3, MARK2, BIRC5, GALNT17, IL1R2, ANO1
Column: pwac045_suppl_supplementary_tables.xlsx-Table_S5-Unnamed_1
Caption: 1,189 genes per cell profiled, and 17,458 genes detected in total (Fig. S1A–C and **Table S1**)  Click here for additional data file

Genes (269): CFAP61, EXD3, FSTL4, POR, IL1R2, PALM2AKAP2, GALNT17, DNAH12, ARK2C, LHPP, ZNF407, BIRC5, PACSIN2, BORCS5, MAD1L1, PLEKHH3, SORBS2, PAQR4, UNC79, FILIP1, HIC2, INTS9, BRSK2, HSPG2, PAK3, CATSPERE, TNFRSF14, CTNND2, SHANK3, MYO5B, PINX1, IFT140, GALNT18, LEPR, OR51B5, THAP4, FYTTD1, BABAM2, SZT2, LARGE1, CD14, TRPM3, HIVEP3, SLC2A11, SEPTIN9, CSTPP1, ARHGAP23, NCOR2, TOM1, MGRN1, COL24A1, SH3PXD2A, TAFA5, DEAF1, KIF26B, ANKRD11, ABCB5, ERC2, KREMEN2, SUCLG2, ADARB2, CHCHD3, CELF2, ARHGEF10L, KREMEN1, TBC1D3D, MTCH1, LDLRAD4, ZNF423, TBC1D9B, ATP11A, SRPRB, MACROD2, ASTN2, PHRF1, HELZ2, RALYL, ACYP2, EPHB1, CASTOR2, CHLSN, SFMBT2, TRPC3, SENP7, SCARB1, CSNK1D, ADCK5, ZNF618, ACTN2, NPAS3, ANKRD29, RABGAP1L, DLG4, CCDC7, DEFB124, CDH23, RGPD3, ADPRHL1, KCNMA1, MBD5, PLEKHG3, PRDM11, TRIO, MUC3A, RNF135, PSKH1, CSGALNACT1, CACNA1E, RAB40C, SCN9A, PRKAR1B, PNPLA7, PRDM16, PTK2, CDC45, VAV2, ARHGAP39, DENND5A, TMC6, NTRK3, QTGAL, TBC1D3L, C1orf159, CUX1, GTPBP6, SGSM2, CFAP74, CARD19, AOPEP, C2CD4C, EHD1, ABCG1, RPS6KA2, ADAMTS14, MTA3, SYK, TRPM2, MEGF6, PHACTR1, SIPA1L2, ACTR3C, RPTOR, ZFPM1, STK32C, RAD51B, DAB2IP, GNAL, CMIP, PLXNA1, CTSS, MOK, SPG7, TNS3, CLPTM1L, KHDRBS2, ESPNL, ACOT7, APBA2, EIPR1, KAZN, UBTD1, PCBP3, MARK2, KCNAB2, TPCN2, DNAH10, RPH3AL, FTCD, MAN1B1, DOCK2, GPR35, ZMIZ1, SMOC2, TMEM242, SKI, MICAL3, CACNA2D3, RAB11FIP5, HTR2C, UHRF1, NBPF11, ITGB5, NUP93, FMN1, LONP1, NOS3, XPO6, RAB11FIP3, C1QTNF12, IL1RAPL1, SRGAP2, NRP2, SLC19A1, PAX2, GRTP1, ARNT2, SLCO6A1, SIPA1L3, SLC12A7, PXDNL, ZNF862, KCNIP3, SPATC1L, BMPR1B, PDE11A, TBC1D22A, FZR1, ZNF641, AP3S2, GLI2, TBC1D5, PTP4A3, PTPN9, PANK4, SH3RF3, MIER2, SIL1, GLIS1, KCNQ2, CCNY, ELL, ANXA2, COL6A2, LRPAP1, RAP1GAP, NPIPB5, CERCAM, IL17RA, JAKMIP3, WDR7, EIF6, PPP2R2D, EHMT1, WDR81, ALDH16A1, PPP2R3B, SGTA, FAM20C, TSNARE1, JAG2, MAP2K3, SLC2A9, PTPRN2, KLHL29, CACNG7, MRTFA, IQSEC1, FOXN1, PIP5K1C, GAK, LETM1, PLPP2, WWOX, DNAJC25, PIAS4, DYSF, TRAPPC9, ABR, ZSWIM7, TBC1D16, CREBBP, ALG12, LPCAT1, B4GALNT3, MAST2, LPAR6, TTC34, ANO1, KIF18B
Column: pwac045_suppl_supplementary_tables.xlsx-Table_S5-Unnamed_2
Caption: 1,189 genes per cell profiled, and 17,458 genes detected in total (Fig. S1A–C and **Table S1**)  Click here for additional data file

Paper: PMC10305741
